Gene lists read by software from the paper's tables and supplementary files (Rummagene). Names were converted to human gene symbols, whatever the organism studied; row order is not kept.

Genes (14): BABAM1, SH3BP2, CNOT12, AMOT, ATG9A, GMDS, USP25, NKD2, PEX14, CASC3, SOX9, SH3BP5, TERF1, MCL1
Column: biomolecules-12-01688.nxml--TNKS_Interaction_Partner
Caption: TNKS binding partners, we selected a set of 21 experimentally confirmed TNKS interaction partners (**Table 2**)  Overview of tankyrase interaction partners used for the analysis. The required arginine and glycine in each TBM is shown in bold and underlined. The residue number of the arginine in the first position of the TBM from the human ortholog is shownAMOTArpinATG9AAxin1 *CASC3Dicer1GMDGolgin-45IRAPMcl-1MERIT40NKD2Notch2NuMAPEX14SH3BP2SH3BP5SOX9StriatinTAB182TRF1USP25

Paper: PMC9688111
